Source: Rummagene, which extracts columns of genes from supplementary tables. Genes are given as human symbols even where the study used another organism, and not in the table's order.

Genes (52): AKT3, HCST, HLA-DPA1, ADAR, ADRB1, HLA-B, C3, CD14, FCGR3A, S100A8, ACVRL1, HLA-DMB, FABP5, S100A10, SERPINA3, ACTG1, HLA-DRB3, HLA-DMA, ACO1, CMTM3, IL13RA1, HLA-DRB5, HAMP, PTPRC, CYBB, ADIPOR1, AKT2, IFITM1, HLA-G, IFI30, FPR1, HLA-C, AGER, HLA-DRA, ADCYAP1R1, MANF, CHIT1, TYROBP, VIM, S100A11, HLA-DPB1, TLR2, OXTR, HLA-DQA1, IL10RA, ANGPTL4, INPP5D, CSF3R, ACVR1C, ADRM1, HSPA5, HLA-DOA
Column: Table_1.DOCX-0-Official_Gene_Symbol
Caption: immune genes. Among them, there were 260 Braak stages-related immune genes (Figure 2A and **Supplementary Table 1**)  Click here for additional data file

Genes (52): CTSB, CXCL1, FGF13, CX3CR1, CXCL12, GDF1, BMPR2, CXCL14, EIF2AK2, CYLD, COLEC12, BMP7, BCL3, BMP8B, FGF9, CD320, CSPG5, APOD, GFAP, GBP2, GIPR, BID, CD74, FAM3C, CLEC11A, FGF1, APLNR, AZGP1, DEFA3, GDF10, BECN1, CXCL2, CHGA, FGFRL1, CCR10, ESRRA, CMTM4, AP3B1, CCK, BRD8, BST2, CD86, FGF12, FGF14, FABP3, EDN1, CHGB, FGF7, FLT1, FOS, ANXA6, BPHL
Column: Table_1.DOCX-0-Official_Gene_Symbol_1
Caption: immune genes. Among them, there were 260 Braak stages-related immune genes (Figure 2A and **Supplementary Table 1**)  Click here for additional data file

Genes (52): HLA-DRB4, IRF7, ISG20, IKBKG, IL4R, GRB2, ISG15, GMFB, IRF9, LIFR, JUN, MAPK8, HSPA4, GREM1, MICA, HSPA1B, KLRC4, LANCL1, MX1, IGF1, HTR1A, KRAS, IRF5, LMBR1, NFAT5, IL6ST, IFNAR1, MAP2K1, IREB2, HSP90AA1, GLP2R, KCNH2, HSPA8, MAPT, IL17RD, NFYC, GREM2, LCN15, MX2, NCK2, HLA-F, LIF, IFNAR2, GPI, HSP90AB1, NFKBIE, NAMPT, IGF2, INSR, NEO1, HMGB1, KITLG
Column: Table_1.DOCX-0-Official_Gene_Symbol_2
Caption: immune genes. Among them, there were 260 Braak stages-related immune genes (Figure 2A and **Supplementary Table 1**)  Click here for additional data file

Genes (52): NMB, PNOC, PSMC2, PDIA2, OAS1, PMP2, PAK6, PML, NR2F6, PRDX2, PSMD4, PDGFA, PSMD11, PSMC4, PPP3CB, OPRM1, PPP3R1, NPFF, PCSK1, PAK3, PPIA, PSMD14, PCSK2, NR2F1, PDIA3, NRG3, PIK3R1, PPP3CA, PSMD3, PSMC1, PRKCB, PSMD2, NR3C2, PSME3, PSMD8, PIK3CB, PLTP, PLSCR1, PIK3R2, PDGFRA, NR4A2, PSMC5, PAK1, NR4A3, NR3C1, OGN, NR1D2, PSMC6, PPP3CC, PSMC3, PSMD1, NPY
Column: Table_1.DOCX-0-Official_Gene_Symbol_3
Caption: immune genes. Among them, there were 260 Braak stages-related immune genes (Figure 2A and **Supplementary Table 1**)  Click here for additional data file

Genes (51): TGFB2, SSTR2, RAC3, SOD1, SORT1, SLIT1, TAP2, TGFBR2, RBP4, TAP1, SST, TPM2, TMSB10, SSTR1, RORA, SDC3, SOCS3, STAT3, TGFB3, WNT5A, TNFSF10, TRIM27, TYMP, S100B, TNFRSF25, RASGRP1, SHC3, TUBB3, SEMA4F, VIPR1, VAV3, VGF, SDC4, SBDS, UBR1, PTPN11, TNFRSF6B, RFX5, S100A16, SLIT2, SEMA5B, RELB, TNFRSF21, THRB, RORB, S1PR1, SP1, PTH1R, SCG2, PTK2B, VIP
Column: Table_1.DOCX-0-Official_Gene_Symbol_4
Caption: immune genes. Among them, there were 260 Braak stages-related immune genes (Figure 2A and **Supplementary Table 1**)  Click here for additional data file

Paper: PMC9129065
